Paper: PMC3607922
Gene lists read by software from the paper's tables and supplementary files (Rummagene). Names were converted to human gene symbols, whatever the organism studied; row order is not kept.

Column: 1752-0509-6-132-S1.xls-Centrality_analysis-symbol; 1752-0509-6-132-S1.xls-Networks_centrality_analysis-Unnamed_0
Caption: on gene expression, found in the literature resulted in a global network consisting of **1**  Additional file 1Supplementary material  Click here for file
Genes (73): THBS2, MET, GFAP, ALOX5AP, ITGB5, S100A4, C3, CEBPD, NCF1, CLU, CD83, HPGD, CD9, HSPB8, TGFBR2, CASP1, CXCL10, IFIT3, CEBPA, LCN2, TLR2, TGFBR1, CCND1, MCL1, CSF1, CYBB, ADAMTS1, PTPN6, ITGB2, GUSB, CD68, STAT3, HSPB1, FCGR2B, IL13RA1, PTGS1, STAT1, AIF1, SRGN, RBP1, SBNO2, TGFB1, LXN, PROS1, ISG15, B2M, A2M, ITGAX, TNFRSF1A, SOX9, TREM2, ID3, FLI1, OSMR, CD14, SERPING1, P2RX7, CX3CR1, CSF1R, IFI27, INPP5D, APOD, HLA-E, PDPN, TGM2, CD86, NFATC1, ABCA1, VIM, LGALS3, SOCS3, SYNPO, TF

Column: 1752-0509-6-132-S1.xls-Original_list_of_DEG-0610011I04RIK
Caption: on gene expression, found in the literature resulted in a global network consisting of **1**  Additional file 1Supplementary material  Click here for file
Genes (262): GUSB, IFI30, GRN, ITGB2, CD9, SPATA13, S100A4, RNASET2, GBP4, RAPGEF3, HSD3B7, DPYD, CCND1, SLC39A14, GGTA1, ALDH1L2, BLNK, SLC1A4, CTTNBP2NL, HPGD, CST7, DHRS1, S100A6, P2RY6, KLK6, CD48, PRDX6, CD86, OSMR, ALOX5AP, GFAP, AXL, DTX3L, ADAMTS1, SDC4, LAIR1, PLEK, ADCY7, CASP12, CMTM6, INPP5D, LGALS3, IL13RA1, IFIT1, CTSC, KIF5C, HERC5, PTPN6, SLC13A3, S100A11, MDFIC, PROS1, LGI4, UCP2, IFI35, ANXA4, SCN1A, SLC14A1, GPR34, MAFB, P2RX7, PTGS1, UNC93B1, CXCL14, IRF9, RBP1, LAMP2, PLCE1, H1-2, ITGB5, CYP7B1, GPNMB, CEBPA, CD151, CLEC7A, SHOX2, NPC2, MSN, HSPB1, S100A1, FCGR2B, GMFG, RAB29, GNG5, LYN, TGFBR2, SBNO2, SLCO2B1, CX3CR1, IRF8, TGFB1, BMP2K, LCP1, SCRG1, IFIH1, CTSS, LCN2, CYBA, NKTR, CYTH4, PLAT, ID3, A2M, IFITM2, CTSL, IFI27, COTL1, PARP3, KCNK6, RENBP, RIDA, TRIM25, USP53, GAL3ST4, RHOC, C1QC, C1QA, FLI1, APOD, RHOJ, SYNGR2, B2M, CASP8, ARHGAP25, FXYD1, CLEC5A, TCN2, SOX9, CD52, NFE2L2, VWA5A, HSPB8, SCARA3, TGM2, C3AR1, IFIT2, CTSD, CD68, ABHD4, LGALS9, MPEG1, NCF1, AQP4, TNNC1, SYNPO, NEK6, SOAT1, IRGM, CRISPLD2, CD300LD, ALDOC, CLIC1, S100A16, B4GALT1, TLR2, TLR3, KLK8, FBXO39, LPXN, CD44, CSF1, PBXIP1, PDPN, LGMN, CNN3, CXCL10, P2RY13, CD83, STAT1, NUPR1, ABCA1, LGALS3BP, PSMB9, C4A, ARPC1B, NRK, CD14, IFITM3, TOR3A, FCER1G, NPL, VWA1, CCL3, CYBB, SGPL1, PLD4, PDLIM4, CD84, RNASE4, PYCARD, GBP2, CEBPD, S100A13, GBF1, ABCA9, CP, LXN, PARP12, MGST1, ITGAX, FGFRL1, CLU, SERPING1, OLFML3, CSF1R, THBS2, APLN, SIGLEC5, PLSCR2, ARHGDIB, NAPRT, CD53, ELK3, TREM2, ANXA3, LRRFIP1, CASP1, TYROBP, ANGPT1, DOCK2, CELA1, HSPB6, NFATC1, SLC25A18, SKAP2, STAT3, AIF1, FYB1, TIPE2, TNFRSF1A, LAPTM5, PSMB8, ADGRE1, PTPRC, GALNT4, SOCS3, HEXB, IFIT3, AMPD3, EYA4, ANTXR1, LGALS1, RRAS, NAGLU, MCL1, CHI3L1, LST1, CTSZ, C1QB, HFE, NCKAP1L, EDEM1, SYNE1, S1PR3, VIM, C3, PHYHD1, TSPO, TGFBR1, DBI, ISG15, CTSH

Column: 1752-0509-6-132-S1.xls-Expanded_list_of_DEG-ACAT1
Caption: on gene expression, found in the literature resulted in a global network consisting of **1**  Additional file 1Supplementary material  Click here for file
Genes (93): CD8A, MMP2, HBEGF, PRL, EDN1, PTK2, FAS, IL15, APP, CAST, MYH11, RHOA, TLR4, SMAD7, RUNX1, TNF, TP53, ZEB2, VIP, GLI1, BCL2, NGF, TGFB2, IGF2, RHOB, SP1, JUN, AR, DUSP1, MYC, ID1, HSPA1A, PPARD, SMAD3, IGF1, PRKCD, FGF9, CD4, FN1, IL1B, CDH1, BCL2L1, ETS2, SMAD4, INHBA, PPARG, HGF, CD74, SPP1, CCN2, AGER, PTHLH, SPI1, HMOX1, NOTCH1, MYD88, CCND3, ADRB2, BID, CAT, TGFB3, EGR1, MYB, EGFR, EP300, FOXO1, MAPK3, BDNF, IGFBP3, HES1, MMP9, CTNNB1, SELPLG, MAPK14, POMC, ESR1, WNT4, CEBPB, ILK, IL18, VEGFA, IRF7, PTGS2, SPARC, ETS1, CD80, IRF1, HSP90AA1, MIF, MET, THBS1, NR3C1, TNFSF10

Column: 1752-0509-6-132-S1.xls-Reduced_list_of_DEG-1110032A04RIK
Caption: on gene expression, found in the literature resulted in a global network consisting of **1**  Additional file 1Supplementary material  Click here for file
Genes (135): ARPC1B, PYCARD, PROS1, CTSZ, NCF1, CD68, C4B, DHRS1, GFAP, CD48, CD74, CEBPA, CD86, ITGB2, TIPE2, S1PR3, SOAT1, AIF1, AQP4, CLEC7A, FCER1G, RAB29, CYBB, CST7, ABCA1, RENBP, GPR34, FERMT3, LPXN, S100A4, FCGR2B, LCP1, CD84, KCNK6, CCL3, C1QB, PTPRC, PLD4, CTSH, TGFBR1, LCN2, SHOX2, LAIR1, CTSS, PLEK, MAFB, SLC14A1, MPEG1, CELA1, ITGAX, ITGB5, INPP5D, TREM2, CEBPD, TMEM176A, PSMB8, IFIT3, GGTA1, IL13RA1, GBP2, PSMB9, CASP12, HSPB1, HEXB, CD53, LAPTM5, PDLIM4, CSF1, TYROBP, CHI3L1, HACD4, ANXA3, S100A6, IKZF1, UNC93B1, CD14, PLSCR2, CD9, LGALS3BP, HPGD, SLCO2B1, GPNMB, P2RY6, PBXIP1, CSF1R, CYTH4, APOD, DOCK2, PARP3, CX3CR1, GMFG, GUSB, KIF5C, CTSD, GBF1, C3, OSMR, C1QA, CXCL10, HSPB6, SOCS3, GBP6, ANXA4, FYB1, ADGRE1, PTPN6, STAT3, VIM, A2M, CD52, CRISPLD2, IRGM, TCN2, B2M, CD44, C1QC, TLR2, EYA4, MSN, OLFML3, RHOJ, C3AR1, BLNK, IRF9, ADCY7, NCKAP1L, CYBA, CTSC, LRRFIP1, ARHGAP25, LGALS3, GRN, KLK6, IRF8, IFI30

Column: 1752-0509-6-132-S1.xls-Networks_centrality_analysis-Unnamed_3
Caption: on gene expression, found in the literature resulted in a global network consisting of **1**  Additional file 1Supplementary material  Click here for file
Genes (27): SOCS3, CEBPD, HPGD, GFAP, TREM2, PTPN6, CEBPA, C3, CYBB, PROS1, OSMR, STAT3, CD9, CD14, LCN2, ITGAX, LGALS3, CSF1, CD86, ITGB2, CSF1R, TLR2, HSPB1, CD68, APOD, CXCL10, VIM

Column: 1752-0509-6-132-S1.xls-Networks_centrality_analysis-Unnamed_6
Caption: on gene expression, found in the literature resulted in a global network consisting of **1**  Additional file 1Supplementary material  Click here for file
Genes (117): MET, TLR2, ADAMTS1, NCF1, PTPN6, CAT, BCL2L1, S100A4, CCND1, CD80, SLC14A1, MT2A, LGALS1, TGM2, HBEGF, AXL, ITGAX, ZEB2, ANGPT1, B2M, SRGN, PTGS1, IL13RA1, CD86, CX3CR1, ID1, CSF1R, PTPRC, A2M, PTGS2, PLAT, CEBPA, CD68, ABCA1, DUSP1, CCL3, LXN, LGALS3, TREM2, STAT1, TGFB2, TGFBR2, SOCS3, CLU, CTSS, SOX9, IFIT1, TGFBR1, HPGD, APOD, ITGB5, CTSL, FGF9, C3, ISG15, GFAP, CASP1, FCGR3A, SERPING1, S1PR3, TF, FCGR2B, HLA-DQB1, VEGFA, STAT3, ITGB2, CD14, IFI27, CP, MAFB, TGFB1, PPARD, AQP4, PRL, PDPN, BCL2, NFATC1, CEBPB, SBNO2, FLI1, UCP2, SERPINA3, CD44, CYBB, CEBPD, MCL1, SMAD7, RBP1, IFIT3, NR3C1, CSF1, BCL2A1, PROS1, HSPB8, INPP5D, GUSB, CXCL10, ALOX5AP, HSPB1, IFIT2, TNFRSF1A, LST1, CD83, THBS2, PSMB8, AIF1, ID3, PTK2, LCN2, S100A6, SYNPO, VIM, P2RX7, OSMR, INHBA, CD9, P2RY6
